Paper: PMC6861239 (part 3 of 3)
Gene lists read by software from the paper's tables and supplementary files (Rummagene). Names were converted to human gene symbols, whatever the organism studied; row order is not kept.

Column: 41467_2019_13208_MOESM7_ESM.xlsx-Muscle-NODE1
Caption: diagram of shared MetSyn genes among the three tissue-specific networks. See also Supplementary Data **4**  Supplementary Data 4
Genes (1031): AATF, ABL1, ACACB, ACTA1, ACTB, ADD1, ADRB2, AFDN, AIMP2, AIP, AKAP13, AKAP8L, AKT1, AKT2, ALX1, ALX4, AMOT, ANK1, ANKRA2, AP1G2, APLP2, APP, APPBP2, APPL1, AR, ARHGEF2, ARNT, ARPP21, ARRB1, ARRB2, ARRDC1, ARRDC3, ARX, ASB11, ASB4, ASCC1, ASCC2, ASCL2, ASXL1, ASXL2, ATF1, ATF2, ATF3, ATF4, ATF6, ATF7, ATF7IP, ATG101, ATG7, ATM, ATN1, ATP2A1, ATP5F1B, ATXN1, BACH1, BAG1, BAG3, BAP1, BATF3, BBS7, BCKDK, BCL3, BCL6, BCOR, BECN1, BHLHE40, BMAL1, BRD4, BRD7, BRD8, BRF1, BRF2, BSX, BTAF1, BTRC, CABIN1, CACNA1S, CALM1, CALR, CAPN1, CARM1, CASP3, CASQ2, CAV1, CAV3, CBFA2T3, CBLB, CBX1, CBX3, CCDC106, CCND3, CCNDBP1, CCNH, CCT2, CCT3, CCT4, CCT5, CCT6A, CCT7, CCT8, CD2BP2, CDC25B, CDC27, CDC37, CDK10, CDK2, CDK7, CDK9, CDKN1A, CEBPB, CEBPD, CEBPG, CEP192, CHD3, CHD8, CHD9, CHRNA1, CHRND, CHUK, CITED2, CKB, CKM, CLOCK, CNKSR1, CNNM3, COMMD1, COMMD6, COP1, COPS2, COPS3, COPS4, COPS5, COPS6, COPS7A, COX5B, CPEB1, CREB1, CREB3, CREB3L1, CREBBP, CREBRF, CREBZF, CREG1, CREM, CRKL, CRX, CSK, CSNK2A1, CSNK2A2, CSNK2B, CSRP3, CTBP1, CTBP2, CTCF, CTDSP2, CTNNB1, CTNNBIP1, CTR9, CTSL, CUL2, CUL3, CUL5, DAG1, DAP3, DAPK3, DARS1, DAXX, DAZAP2, DBX2, DCAF6, DDIT3, DDX21, DDX3X, DES, DHX9, DLX1, DLX2, DLX3, DLX4, DLX6, DNAJA1, DNAJA2, DNAJA3, DNAJA4, DNAJB1, DNAJB5, DNTTIP2, DPF2, DPRX, DR1, DRAP1, DRGX, DUSP26, DUT, DVL2, E2F1, E2F2, E2F3, EBF1, ECH1, EDF1, EEF1D, EGFR, EGR1, EHMT1, EHMT2, EIF2AK2, EIF2AK3, EIF3I, ELAVL1, ELF1, ELK1, ELK3, ELK4, ELP2, EMX1, EN1, EOMES, EP300, EPAS1, EPB41, EPOR, EPRS1, ERBB2, ERCC3, ERG, ESR1, ESR2, ESRRA, ESRRB, ESRRG, ETHE1, ETS1, ETS2, ETV5, ETV6, EVX2, EWSR1, FBXL6, FBXO38, FBXW11, FES, FEV, FGFR1, FHL2, FHL3, FHL5, FILIP1, FKBP4, FKBP5, FLI1, FLNA, FLNC, FMR1, FOS, FOSL2, FOXA1, FOXA2, FOXC1, FOXC2, FOXD1, FOXD2, FOXD3, FOXF2, FOXI1, FOXJ1, FOXJ2, FOXJ3, FOXK1, FOXK2, FOXL1, FOXN2, FOXO1, FOXO3, FOXO4, FSD2, FUS, G3BP2, GABARAP, GABARAPL1, GABARAPL2, GABBR1, GABPA, GADD45A, GADD45G, GADD45GIP1, GAK, GAPDH, GATA2, GATA3, GBX1, GHR, GJA1, GLI1, GLI2, GMEB1, GNL3, GOPC, GPS1, GPS2, GRB10, GRB2, GSC, GSC2, GSK3B, GSN, GSX1, GSX2, GTF2A1, GTF2A2, GTF2B, GTF2E1, GTF2E2, GTF2F1, GTF2F2, GTF2H1, GTF2H4, GTF2I, GTF3C2, GTF3C3, GTF3C4, GTF3C5, GUCY2D, HBP1, HCFC1, HDAC1, HDAC2, HDAC3, HDAC4, HDAC5, HDAC6, HDAC7, HDLBP, HES1, HEXIM1, HEXIM2, HGS, HIC1, HIF1A, HIF1AN, HIPK1, HLCS, HMGA1, HMGB1, HMGB2, HMX2, HNF1A, HNF4A, HNRNPA2B1, HNRNPDL, HNRNPM, HNRNPU, HOXA1, HOXA10, HOXA13, HOXA3, HOXA5, HOXA7, HOXA9, HOXB13, HOXB2, HOXB3, HOXB4, HOXB5, HOXB8, HOXB9, HOXC13, HOXC8, HOXD3, HOXD8, HRAS, HRC, HSBP1, HSF1, HSF2, HSF4, HSP90AA1, HSPA1A, HSPA1L, HSPA4, HSPA5, HSPA8, HSPB1, HSPB7, HSPB8, HTT, IARS1, ID1, ID2, ID3, ID4, IER3, IFI16, IFNAR1, IGF1R, IGFBP3, IKBKB, IL6R, IL6ST, ING4, IRF2, IRF2BP1, IRF2BP2, IRF3, IRF9, ISX, ITCH, ITGA7, ITGB1BP2, ITGB2, JAK1, JAK2, JDP2, JUN, JUNB, JUND, JUP, KAT2A, KAT2B, KAT5, KAT7, KDM1A, KDM5A, KEAP1, KHDRBS1, KHSRP, KLF10, KLF12, KLF14, KLF16, KLF3, KLF4, KLF5, KLF6, KLF7, KLHDC3, KLHL41, KMT2E, KPNA1, KRAS, L3MBTL1, LAPTM4B, LAPTM5, LDB1, LDOC1, LEF1, LGALS8, LHX3, LHX5, LHX6, LHX9, LIG3, LITAF, LMO2, LMX1B, LPIN1, LRIF1, LRSAM1, MAD2L2, MAF, MAFB, MAFF, MAFG, MAFK, MAGED1, MAP3K7, MAP3K7CL, MAPK1, MAPK14, MAPK3, MAPK7, MAPK8, MAPK9, MAPKAPK2, MAPKAPK3, MAPRE1, MAPRE2, MAPRE3, MAX, MAZ, MCM2, MDM2, MECP2, MECR, MED1, MED12, MED15, MED16, MED21, MED24, MED25, MED6, MEF2A, MEF2B, MEF2C, MEF2D, MEIS1, MEIS2, MEIS3, MEN1, MEOX1, MEOX2, MET, MGA, MITF, MIXL1, MNAT1, MNX1, MORC4, MRAS, MRPS31, MRTFA, MRTFB, MSX1, MSX2, MTA1, MTOR, MTPN, MYBBP1A, MYBL2, MYC, MYEF2, MYF6, MYH10, MYH2, MYH7, MYLK2, MYOD1, MYOG, MYOM2, MYOT, MYOZ1, MYOZ3, MYPN, NAB1, NACA, NAP1L1, NBR1, NCOA1, NCOA2, NCOA3, NCOA4, NCOA6, NCOR1, NCOR2, NDFIP2, NDUFA13, NEB, NEDD1, NEDD4, NELFB, NF1, NF2, NFATC1, NFE2L1, NFE2L2, NFIA, NFIB, NFIC, NFIL3, NFIX, NFKB1, NFKB2, NFKBIA, NFKBIB, NFKBIZ, NFYA, NFYB, NFYC, NHLH1, NKRF, NKX3-1, NKX6-1, NKX6-2, NKX6-3, NMI, NOBOX, NONO, NOTCH1, NPAS2, NPM1, NR1H2, NR1H3, NR2C1, NR2C2, NR2C2AP, NR2F1, NR2F2, NR2F6, NR3C1, NR3C2, NR4A1, NR4A2, NR5A1, NR6A1, NRAP, NRBF2, NRF1, NRIP1, NRL, NSD1, NSD2, NUMBL, OTX1, OTX2, PA2G4, PARK7, PARP1, PAX4, PAX7, PBX1, PBX2, PCBP1, PCGF6, PCM1, PDCD4, PDHB, PDIA3, PDS5A, PELP1, PFKL, PFKM, PFKP, PGR, PHC2, PHF8, PHOX2A, PHOX2B, PIAS1, PIAS2, PIAS3, PIAS4, PIK3R1, PIN1, PITX1, PITX2, PITX3, PKIA, PKM, PKNOX1, PKNOX2, PLN, PMEPA1, PMF1, PML, PNKP, PNRC2, POGZ, POLL, POLR2A, POLR2C, POLR2E, POLR3F, POU1F1, POU2F1, POU2F2, POU2F3, POU3F1, POU3F2, POU3F3, POU3F4, POU5F1B, POU6F1, POU6F2, PPARA, PPARD, PPARG, PPARGC1A, PPARGC1B, PPID, PPP1R13L, PPP1R3A, PPP2CA, PPP2CB, PPP2R1A, PPP2R3A, PPP3CA, PPP3CB, PPP4C, PRKAA1, PRKAB2, PRKACA, PRKAG3, PRKCD, PRKCQ, PRKDC, PRMT1, PRMT5, PROP1, PRPF6, PRPF8, PRRC2A, PRRX1, PRRX2, PRSS23, PSAP, PSEN1, PSIP1, PSMA3, PSMC2, PSMC5, PSMD10, PSMD4, PSMF1, PTEN, PTGES3, PTK2, PTPA, PTPN1, PTPN11, PTPN2, PURA, QKI, RAC1, RACK1, RAD21, RAD54L2, RAD9A, RALBP1, RALGDS, RAN, RANBP9, RANGAP1, RAP1A, RAP1B, RAP2A, RAPGEF2, RAPSN, RARA, RARB, RARG, RAX, RB1, RBBP4, RBFOX1, RBFOX2, RBL1, RBM39, RBM42, RBPMS, RCHY1, RCOR1, REL, RELA, RELB, REPS1, RERE, REST, RFC1, RFX1, RFX2, RFX3, RFX4, RFX5, RFXANK, RFXAP, RHOXF1, RNF10, RNF11, RNF14, RNF187, RNF19B, RNF2, RNF25, RNF4, RNF6, RNF7, RNF8, RORA, RPA2, RPAP3, RPL18A, RPL23, RPL3L, RPLP0, RPN1, RPS16, RPS3, RPS6KA4, RPS6KA5, RPS9, RRAS, RRAS2, RUNX1, RUNX2, RUNX3, RUVBL1, RUVBL2, RXRA, RXRB, RXRG, RYBP, RYR1, SAMM50, SAP30, SART3, SCAMP3, SCRT1, SCRT2, SDAD1, SET, SETD6, SETD7, SETDB1, SGF29, SGK1, SH3RF1, SHC1, SHMT2, SHOX2, SIN3A, SIN3B, SIRT1, SIRT2, SIRT6, SKI, SLC25A4, SLC4A7, SLN, SMAD1, SMAD2, SMAD3, SMAD4, SMAD7, SMAD9, SMARCA2, SMARCA4, SMARCB1, SMARCC1, SMARCC2, SMARCD1, SMARCE1, SNAI2, SNAP29, SNAPC2, SNAPC4, SNW1, SOAT1, SOS1, SOX4, SP1, SP3, SP4, SP8, SPI1, SPOP, SPTAN1, SPTB, SQSTM1, SREBF1, SREBF2, SRF, SRFBP1, SRI, SSRP1, STAC3, STAT1, STAT3, STAT5A, STAT5B, STK16, STRN4, STUB1, STX8, SUB1, SUMO1, SUMO2, SUMO3, SUZ12, SVIL, SYMPK, TAB1, TAB2, TAB3, TADA3, TAF1, TAF10, TAF11, TAF12, TAF13, TAF15, TAF1C, TAF1D, TAF2, TAF3, TAF4, TAF5, TAF5L, TAF6, TAF7, TAF8, TAF9, TAL1, TBK1, TBL1X, TBP, TBPL1, TBR1, TBX1, TBX15, TBX2, TBX21, TBX4, TBX5, TCAP, TCEA1, TCF12, TCF20, TCF21, TCF3, TCF4, TCF7, TCF7L1, TCF7L2, TCP1, TDG, TEAD1, TERF1, TERF2IP, TFAP4, TFDP1, TFDP2, TFE3, TFEB, TFEC, TGFB1I1, TGIF1, TGIF2, THRA, THRB, TLE1, TLE5, TLX2, TMF1, TMOD1, TMOD4, TNIP2, TNK2, TNNC1, TNNI1, TNNI2, TNNT1, TOP1, TP53, TP53BP2, TPM1, TRDN, TRIM24, TRIM25, TRIM33, TRIM54, TRIM55, TRIM63, TRIP10, TRIP11, TRIP4, TRIP6, TSC2, TSC22D3, TSG101, TTC3, TTN, TTYH2, TUBA1A, TUBB, TUBG1, TUBGCP3, TUBGCP4, TUBGCP6, TXNRD1, TYK2, UBA1, UBAC1, UBE2D2, UBE2D3, UBE2E1, UBE2I, UBE2L3, UBE3A, UBQLN4, UBTF, UCKL1, UCP3, UNCX, UQCRC1, USF2, USP11, USP12, USP15, USP7, UXT, VARS1, VCL, VGLL4, VHL, VSX1, VSX2, WBP1, WBP2, WDR5, WDR62, WDR77, XPO1, XRCC5, XRCC6, YAP1, YBX1, YWHAB, YWHAE, YWHAG, YWHAH, YWHAQ, YWHAZ, YY1, ZBTB16, ZBTB2, ZBTB7A, ZCCHC10, ZFYVE9, ZHX1, ZHX2, ZHX3, ZIC1, ZIC2, ZMIZ1, ZMYND11, ZNF423, ZNF512B, ZNF652, ZNF740, ZNF76

Column: 41467_2019_13208_MOESM7_ESM.xlsx-Muscle-NODE2
Caption: diagram of shared MetSyn genes among the three tissue-specific networks. See also Supplementary Data **4**  Supplementary Data 4
Genes (949): AATF, ABL1, ACACB, ACTA1, ACTB, ADD1, ADRB2, AFDN, AIMP2, AIP, AKAP13, AKAP8L, AKT1, AKT2, AMOT, AMPD1, ANK1, ANKRA2, AP1G2, APLP2, APOBEC2, APP, APPBP2, APPL1, AR, ARHGAP36, ARHGEF2, ARNT, ARPP21, ARRB1, ARRB2, ARRDC1, ARRDC3, ART1, ASB10, ASB11, ASB12, ASB14, ASB15, ASB4, ASCC1, ASCC2, ASXL1, ASXL2, ATF1, ATF2, ATF3, ATF4, ATF6, ATF7, ATF7IP, ATG101, ATG7, ATM, ATN1, ATP1B4, ATP2A1, ATP5F1B, ATXN1, BACH1, BAG1, BAG3, BAP1, BBS7, BCKDK, BCL3, BCL6, BCOR, BECN1, BHLHE40, BMAL1, BRD4, BRD7, BRD8, BRF1, BRF2, BRICD5, BTAF1, BTRC, C10orf71, CABIN1, CACNA1S, CACNG1, CALM1, CALML6, CALR, CAPN1, CARM1, CASP3, CASQ2, CAV1, CAV3, CAVIN4, CBFA2T3, CBLB, CBX1, CBX3, CCDC106, CCND3, CCNDBP1, CCNH, CCT2, CCT3, CCT4, CCT5, CCT6A, CCT7, CCT8, CD2BP2, CDC25B, CDC27, CDC37, CDK10, CDK2, CDK7, CDK9, CDKN1A, CEBPB, CEBPD, CEBPG, CEP192, CHD3, CHD8, CHD9, CHRNA1, CHRND, CHRNG, CHUK, CITED2, CKB, CKM, CLCN1, CLOCK, CNKSR1, CNNM3, COMMD1, COMMD6, COP1, COPS2, COPS3, COPS4, COPS5, COPS6, COPS7A, COX5B, CREB1, CREB3, CREBBP, CREBRF, CREBZF, CREG1, CREM, CRKL, CSK, CSNK2A1, CSNK2A2, CSNK2B, CSRP3, CTBP1, CTBP2, CTCF, CTDSP2, CTNNB1, CTNNBIP1, CTR9, CTSL, CUL2, CUL3, CUL5, CYP19A1, DAG1, DAP3, DAPK3, DARS1, DAXX, DAZAP2, DCAF6, DDIT3, DDX21, DDX3X, DES, DHX9, DNAJA1, DNAJA2, DNAJA3, DNAJA4, DNAJB1, DNAJB5, DNTTIP2, DPF2, DR1, DRAP1, DUSP26, DUT, DVL2, E2F3, EBF1, ECH1, EDF1, EEF1D, EGFR, EGR1, EHMT1, EHMT2, EIF2AK2, EIF2AK3, EIF3I, ELAVL1, ELF1, ELK1, ELK3, ELK4, ELP2, EN1, EP300, EPAS1, EPB41, EPOR, EPRS1, ERBB2, ERCC3, ERG, ESRRA, ESRRG, ETHE1, ETS1, ETS2, ETV5, ETV6, EWSR1, FBXL6, FBXO38, FBXO40, FBXW11, FES, FGF13, FGF6, FGFR1, FHL2, FHL3, FHL5, FILIP1, FILIP1L, FITM1, FKBP4, FKBP5, FLI1, FLNA, FLNC, FMR1, FOS, FOSL2, FOXJ3, FOXK1, FOXK2, FOXN2, FOXO1, FOXO3, FOXO4, FRY, FSD2, FUS, G3BP2, GABARAP, GABARAPL1, GABARAPL2, GABBR1, GABPA, GADD45A, GADD45G, GADD45GIP1, GAK, GAPDH, GATA2, GHR, GJA1, GMEB1, GNL3, GOPC, GPS1, GPS2, GRB10, GRB2, GSK3B, GSN, GTF2A1, GTF2A2, GTF2B, GTF2E1, GTF2E2, GTF2F1, GTF2F2, GTF2H1, GTF2H4, GTF2I, GTF3C2, GTF3C3, GTF3C4, GTF3C5, HBP1, HCFC1, HDAC1, HDAC2, HDAC3, HDAC4, HDAC5, HDAC6, HDAC7, HDLBP, HES1, HEXIM1, HEXIM2, HGS, HIC1, HIF1A, HIF1AN, HIPK1, HJV, HLCS, HMGA1, HMGB1, HMGB2, HNRNPA2B1, HNRNPDL, HNRNPM, HNRNPU, HOXA5, HOXC8, HOXD8, HRAS, HRC, HSBP1, HSF1, HSF2, HSF4, HSP90AA1, HSPA1A, HSPA1L, HSPA4, HSPA5, HSPA8, HSPB1, HSPB7, HSPB8, HTT, IARS1, ID1, ID2, ID3, IER3, IFI16, IFNAR1, IGF1R, IGFBP3, IKBKB, IL6R, IL6ST, ING4, IRF2, IRF2BP1, IRF2BP2, IRF3, IRF9, IRX6, ITCH, ITGA7, ITGB1BP2, JAK1, JAK2, JDP2, JUN, JUNB, JUND, JUP, KAT2A, KAT2B, KAT5, KAT7, KBTBD13, KCNA7, KDM1A, KDM5A, KEAP1, KHDRBS1, KHSRP, KLF10, KLF12, KLF3, KLF4, KLF5, KLF6, KLF7, KLHDC3, KLHL31, KLHL34, KLHL40, KLHL41, KMT2E, KPNA1, KRAS, KRTAP19-3, L3MBTL1, LAPTM4B, LAPTM5, LBX1, LDB1, LDOC1, LGALS8, LIG3, LITAF, LMO2, LPIN1, LRIF1, LRRC20, LRSAM1, LSMEM1, LVRN, MAD2L2, MAF, MAFB, MAFF, MAFG, MAFK, MAGED1, MAP3K7, MAP3K7CL, MAPK1, MAPK14, MAPK3, MAPK7, MAPK8, MAPK9, MAPKAPK2, MAPKAPK3, MAPRE1, MAPRE2, MAPRE3, MAX, MAZ, MCM2, MDM2, MECP2, MECR, MED1, MED12, MED15, MED16, MED21, MED24, MED25, MED6, MEF2A, MEF2C, MEF2D, MEN1, MEOX2, MET, MGA, MITF, MLIP, MNAT1, MORC4, MRAS, MRPS31, MRTFA, MRTFB, MSS51, MTA1, MTOR, MTPN, MYADML2, MYBBP1A, MYBPC2, MYC, MYF5, MYF6, MYH1, MYH10, MYH2, MYH6, MYH7, MYH8, MYL1, MYL11, MYLK2, MYOD1, MYOG, MYOM2, MYOT, MYOZ1, MYOZ3, MYPN, NAB1, NACA, NAP1L1, NBR1, NCOA1, NCOA2, NCOA3, NCOA4, NCOA6, NCOR1, NCOR2, NDFIP2, NDUFA13, NEB, NEDD1, NEDD4, NELFB, NF1, NF2, NFATC1, NFE2L1, NFE2L2, NFIB, NFIC, NFIL3, NFIX, NFKB1, NFKB2, NFKBIA, NFKBIB, NFKBIZ, NFYA, NFYB, NFYC, NKRF, NKX3-1, NMI, NONO, NOTCH1, NPAS2, NPM1, NR1H2, NR1H3, NR2C1, NR2C2, NR2C2AP, NR2F2, NR2F6, NR3C1, NR3C2, NR4A1, NR4A2, NRAP, NRBF2, NRF1, NRIP1, NSD1, NSD2, NUMBL, PA2G4, PARK7, PARP1, PAX7, PBX1, PBX2, PCBP1, PCGF6, PCM1, PDCD4, PDE7A, PDHB, PDIA3, PDK4, PDS5A, PELP1, PERM1, PFKFB1, PFKL, PFKM, PFKP, PHC2, PHF8, PHTF2, PIAS1, PIAS2, PIAS3, PIAS4, PIK3R1, PIN1, PITX1, PITX2, PKIA, PKM, PKNOX1, PLN, PMEPA1, PMF1, PML, PNKP, PNRC2, POGZ, POLL, POLR2A, POLR2C, POLR2E, POLR3F, POU2F1, PPARA, PPARD, PPARGC1A, PPARGC1B, PPDPFL, PPID, PPP1R13L, PPP1R27, PPP1R3A, PPP2CA, PPP2CB, PPP2R1A, PPP2R3A, PPP3CA, PPP3CB, PPP4C, PRKAA1, PRKAB2, PRKACA, PRKAG3, PRKCD, PRKCQ, PRKDC, PRMT1, PRMT5, PROB1, PRPF6, PRPF8, PRRC2A, PRSS23, PSAP, PSEN1, PSIP1, PSMA3, PSMC2, PSMC5, PSMD10, PSMD4, PSMF1, PTEN, PTGES3, PTK2, PTPA, PTPN1, PTPN11, PTPN2, PURA, PVALB, PWWP3B, QKI, RAC1, RACK1, RAD21, RAD54L2, RAD9A, RALBP1, RALGDS, RAN, RANBP9, RANGAP1, RAP1A, RAP1B, RAP2A, RAPGEF2, RAPSN, RARA, RARG, RB1, RBBP4, RBFOX1, RBFOX2, RBL1, RBM24, RBM39, RBM42, RBPMS, RCHY1, RCOR1, RELA, RELB, REPS1, RERE, REST, RFC1, RFX1, RFX5, RFXANK, RFXAP, RNF10, RNF11, RNF14, RNF187, RNF19B, RNF2, RNF25, RNF4, RNF6, RNF7, RNF8, RORA, RPA2, RPAP3, RPL18A, RPL23, RPL3L, RPLP0, RPN1, RPS16, RPS3, RPS6KA4, RPS6KA5, RPS9, RRAS, RRAS2, RUNX1, RUVBL1, RUVBL2, RXRA, RXRB, RXRG, RYBP, RYR1, SAMM50, SAP30, SART3, SCAMP3, SDAD1, SET, SETD6, SETD7, SETDB1, SGF29, SGK1, SGMS2, SH3RF1, SHC1, SHMT2, SIGLEC1, SIN3A, SIN3B, SIRT1, SIRT2, SIRT6, SKI, SLC25A4, SLC36A2, SLC4A7, SLN, SMAD1, SMAD2, SMAD3, SMAD4, SMAD7, SMAD9, SMARCA2, SMARCA4, SMARCB1, SMARCC1, SMARCC2, SMARCD1, SMARCE1, SMCO1, SMTNL2, SNAI2, SNAP29, SNAPC2, SNAPC4, SNW1, SOAT1, SOS1, SP1, SP3, SPOP, SPTAN1, SPTB, SQSTM1, SREBF1, SREBF2, SRF, SRFBP1, SRI, SRL, SSRP1, STAC3, STAT1, STAT3, STAT5A, STAT5B, STK16, STRN4, STUB1, STX8, SUB1, SUMO1, SUMO2, SUMO3, SUZ12, SVIL, SYMPK, SYNPO2L, TAB1, TAB2, TAB3, TADA3, TAF1, TAF10, TAF11, TAF12, TAF13, TAF15, TAF1C, TAF1D, TAF2, TAF3, TAF4, TAF5, TAF5L, TAF6, TAF7, TAF8, TAF9, TBC1D10B, TBK1, TBL1X, TBP, TBPL1, TCAP, TCEA1, TCF12, TCF20, TCF3, TCF4, TCF7L1, TCF7L2, TCP1, TDG, TEAD1, TECRL, TERF1, TERF2IP, TEX14, TFAP4, TFDP1, TFDP2, TFE3, TFEB, TGFB1I1, TGIF1, THRA, THRB, TLE1, TLE5, TMEM182, TMF1, TMOD1, TMOD4, TNIP2, TNK2, TNNC1, TNNC2, TNNI1, TNNI2, TNNT1, TOP1, TP53, TP53BP2, TPM1, TRDN, TRIM24, TRIM25, TRIM33, TRIM54, TRIM55, TRIM63, TRIP10, TRIP11, TRIP4, TRIP6, TSC2, TSC22D3, TSG101, TTC3, TTN, TTYH2, TUBA1A, TUBB, TUBG1, TUBGCP3, TUBGCP4, TUBGCP6, TXNRD1, TYK2, UBA1, UBAC1, UBE2D2, UBE2D3, UBE2E1, UBE2I, UBE2L3, UBE3A, UBQLN4, UBTF, UCKL1, UCP3, UNC45B, UQCRC1, USF2, USP11, USP12, USP15, USP7, UTP11, UXT, VARS1, VCL, VGLL4, VHL, WBP1, WBP1L, WBP2, WDR5, WDR62, WDR77, XIRP2, XPO1, XRCC5, XRCC6, YAP1, YBX1, YIPF7, YWHAB, YWHAE, YWHAG, YWHAH, YWHAQ, YWHAZ, YY1, ZBTB16, ZBTB2, ZBTB7A, ZCCHC10, ZFYVE9, ZHX1, ZHX2, ZHX3, ZMIZ1, ZMYND11, ZNF423, ZNF512B, ZNF76
